Paper: PMC10082542
Source: Rummagene, which extracts columns of genes from supplementary tables. Genes are given as human symbols even where the study used another organism, and not in the table's order.

Column: 13148_2023_1475_MOESM2_ESM.xlsx-normalized_lncRNA_microarray-Unnamed_2
Caption: expression levels before statistical analysis (Additional file 1: Fig. S1). Finally, the data of Tumor_**2**  Additional file 2. Additional Tables S1–7; microarray row data; normalized m6A lncRNA microarray
Genes (1154): ABCD4 ABHD11 ABHD16A ABI1 ABO ACAD9 ACP6 ACSF3 ACTL6B ACTR3B ACY1 ACYP1 ADAM10 ADAM15 ADAM33 ADAMTSL5 ADARB1 ADGRD2 ADH1C AFG1L AFG2A AGA AKR7L ALG13 ALG3 AMACR AMT AMZ1 AMZ2 ANAPC16 ANAPC7 ANGEL2 ANKRD10 ANKRD12 ANKRD28 ANKRD30BL ANKS3 ANP32A ANXA1 AOPEP AOX1 AP1AR AP2A2 AP3S2 APBB1 APH1A APLP2 APP APPBP2 APTX ARB2A ARFGAP1 ARFRP1 ARHGAP11B ARHGAP12 ARHGAP19 ARHGAP22 ARHGAP26 ARHGAP29 ARHGEF19 ARIH2 ARL13B ARL16 ARL6 ARL6IP6 ARMC7 ARMC9 ARMCX5-GPRASP2 ARRDC3 ART5 ATAD2B ATE1 ATF2 ATF7 ATG13 ATG3 ATG5 ATP5ME ATP7A ATP9B ATXN1 ATXN3 AURKAIP1 B3GAT3 B3GNT5 B3GNT8 BABAM2 BAHD1 BAIAP2L1 BARD1 BAZ2B BCAS3 BCKDHB BCL2L12 BCL2L13 BCLAF1 BEND5 BIN3 BIRC2 BLACAT1 BLNK BLOC1S5 BLOC1S6 BMAL1 BORCS8-MEF2B BRAT1 BSPRY BTAF1 BUD23 C11orf52 C12orf43 C12orf56 C12orf57 C1QTNF3 C1orf167 C1orf52 C2orf42 C2orf92 C5orf22 C6orf141 C6orf52 CA11 CA12 CACHD1 CADM1 CALCRL CALU CAMTA1 CAP1 CAPN15 CAPS2 CARD19 CARS2 CASP2 CASP6 CAT CATSPER2 CAV2 CC2D2A CCDC12 CCDC125 CCDC174 CCDC186 CCDC190 CCDC191 CCDC66 CCDC88B CCL4L1 CCL4L2 CCNB3 CCNDBP1 CCNL2 CCSAP CCT7 CD300LF CD3G CD55 CD72 CD84 CDADC1 CDC25B CDC27 CDH22 CDK10 CDK14 CDK5RAP2 CDK7 CDKL1 CDKN3 CDYL CENPA CEP162 CEP57L1 CEP63 CEP68 CEP83 CERS5 CFAP20 CFAP221 CFAP99 CFLAR CFTR CHAT CHCHD7 CHD1L CHD2 CHLSN CHMP3 CHRNA4 CIAO3 CIBAR1 CIRBP CKMT1B CKS1B CLEC9A CLIC5 CLN3 CMC1 CMC2 CNIH3 CNIH4 CNOT9 CNPY3 CNPY3-GNMT COA1 COL14A1 COL20A1 COL21A1 COL6A1 COL8A1 COLEC11 COMMD10 COX11 COX20 CPED1 CPT1C CRCP CRELD2 CRIP2 CSE1L CSGALNACT1 CSNK1D CTBS CTSL CXCL2 CXCL3 CXXC4 CYB5R5 CYP2U1 CYP4A11 CYYR1 CZIB DBF4B DBI DCAF16 DCAF4 DCAF6 DCLK1 DCLRE1B DCP1B DCTN2 DCTN3 DDR1 DDRGK1 DDX19A DDX31 DDX39B DDX3Y DDX55 DENND10 DENND2B DENND3 DENND4C DENND5A DERL2 DESI2 DGUOK DHFR DHX15 DHX29 DHX8 DHX9 DIP2A DKC1 DLEC1 DLGAP2 DLST DMKN DNAAF11 DNAH9 DNAJC10 DNAJC13 DNAJC21 DNAJC25 DNAJC8 DNM3 DNPEP DPH1 DPH3 DPH7 DPM1 DPP4 DPP8 DPY30 DR1 DRAM2 DTNA DXO DYNC1LI2 DYNLRB1 E2F6 EBF4 EBPL EDA EDEM2 EDN2 EDNRA EFL1 EFR3A EGFL7 EGFL8 EGLN1 EIF1 EIF6 ELMOD3 ELOVL1 ELP2 ELP5 EMC2 EML2 ENC1 ENDOV ENOSF1 ENTREP1 EPB41L2 EPB41L5 ERCC6L2 ERLIN1 ERVH48-1 ESYT3 ETFDH EVA1C EXOC2 EXOG EXOSC1 EXOSC9 FAAH2 FAAP100 FAAP20 FAM120AOS FAM133B FAM153A FAM167A FAM185A FAM20A FAM219B FAM228B FAM24B FASTKD1 FASTKD3 FAXC FBXL4 FBXO17 FBXW4 FCAMR FCRL1 FCRLB FERRY3 FGFR1 FGFR2 FHIP2B FHL3 FILIP1 FMC1 FMN1 FMR1 FNDC5 FNTA FPGS FRA10AC1 FRYL FSCN3 FYRD1 GAA GAB1 GADD45A GALK2 GALNT18 GAPDH GAPVD1 GATC GBA2 GBX2 GCH1 GCNT2 GCOM1 GDA GFM2 GFOD1 GGT1 GHRL GKAP1 GLIPR2 GLP1R GLYCTK GLYR1 GMEB1 GNAS GOLGA4 GOLGA8A GOLGA8B GON4L GORAB GPALPP1 GPR108 GPR17 GPX2 GPX8 GRAMD2B GRHPR GRID1 GRIN2C GSAP GSTM3 GUK1 GUSB GXYLT2 GYS1 HCRTR1 HDAC3 HDGF HDIP1 HEATR3 HECTD3 HELQ HELZ2 HEMK2 HERC2 HERPUD1 HIKESHI HIP1 HLCS HM13 HMGB1 HMGCL HNRNPA2B1 HNRNPA3 HNRNPR HNRNPU HOXA9 HPS4 HSH2D HTRA2 HYPK ICA1 ICE2 ID3 IDE IDH3B IDI1 IFITM3 IFRD1 IFT25 IFT43 IFT81 IFT88 IGF2BP2 IGFL4 IKBKB IL11RA IL12RB2 IL15RA INF2 ING5 INIP INTS10 IQCB1 IQCK ITFG2 ITGA2 ITGAE ITGB1BP1 ITSN1 IVD IWS1 JAKMIP3 JAM2 JMJD1C JMJD8 KANSL3 KCNA3 KCNG2 KCTD10 KCTD3 KDM2A KDM5C KHDC1 KHDC4 KHDRBS1 KIAA0753 KIAA1191 KITLG KLF10 KLF6 KLHDC9 KLHL18 KLHL2 KLHL20 KLHL24 KRTCAP2 KTN1 KYAT3 L3HYPDH LAMA3 LAMTOR4 LARP1B LCN15 LDLRAD2 LEPR LEPROT LETMD1 LIFR LIG1 LILRA6 LILRB1 LILRB2 LILRB3 LMBR1 LMF1 LMO3 LOC728743 LRBA LRRC28 LSM1 LTA4H LYPLA1 LYPLAL1 LYRM1 LYRM2 LYST MACF1 MACROH2A1 MAEA MAGOH MAMDC2 MAPK8 MBNL1 MBOAT2 MCL1 MCM3AP MCRIP2 MDH1B ME3 MEAF6 MECOM MECP2 MECR MEIG1 METTL16 METTL25 METTL26 MFAP3L MFSD11 MFSD2A MFSD8 MGLL MGME1 MGST1 MGST2 MICAL2 MICOS10 MIGA2 MIMS1 MISP MKKS MKLN1 MKNK1 MLF1 MLLT10 MLPH MLST8 MMP24OS MN1 MNMIP1 MOBP MOK MON2 MORF4L2 MOSPD1 MPC1 MPP7 MRPL11 MRPL18 MRPL30 MRPL43 MRPS11 MRPS25 MRPS5 MSN MST1 MSTO1 MTCH1 MTERF4 MTF2 MTHFD1L MTHFD2 MTHFD2L MTRR MUC1 MUC4 MUS81 MUTYH MYNN MYO9A MYSM1 N4BP2L1 N4BP2L2 NAA16 NAIF1 NALCN NAPA NAT1 NAT9 NAV1 NAXD NBAS NBEAL1 NBPF1 NBPF3 NBPF8 NCAPG2 NCOA7 NDUFA10 NDUFA11 NDUFA5 NDUFAF5 NDUFAF6 NDUFAF7 NDUFAF8 NDUFV1 NEDD4L NEMF NEMP2 NFASC NFATC3 NFU1 NGRN NHSL2 NIBAN2 NINJ1 NIPAL2 NIPAL3 NIPSNAP3B NIT1 NLRP1 NLRP2 NME1-NME2 NMRAL1 NOB1 NOP56 NPL NPLOC4 NR2C1 NSA2 NSMCE2 NSMCE4A NSUN4 NTM NTMT1 NTPCR NUBP1 NUDCD2 NUDT16 NUP188 NUP88 NXPE3 OGA OGG1 OPRM1 ORC2 OTUB1 OXR1 PAF1 PAFAH1B1 PAIP2 PAK3 PARG PARP14 PARP6 PARP8 PAXBP1 PCCA PCGF5 PCID2 PCNP PDE3B PDE9A PDLIM3 PDZD2 PER2 PFKFB3 PFKM PGAP2 PGK1 PHF20 PHIP PHKB PHPT1 PHTF1 PHTF2 PI4K2B PIAS2 PIBF1 PIGG PIK3R3 PIK3R5 PIN1 PIN4 PITRM1 PKN2 PLA2G2A PLAAT3 PLCB4 PLCXD1 PLEKHA7 PLEKHM1 PLIN2 PLPP5 PLXNA2 PMS2 PNISR PNO1 POC1B POLD1 POLK POLR2A POLR3F POMT1 POT1 POU6F1 PPARA PPARGC1A PPCS PPM1K PPP1R2 PPP2CA PPP2R2B PPP2R2D PPP2R5C PPP2R5E PPP6R3 PQBP1 PRAMEF1 PRCD PRDX3 PREB PRIMPOL PRKAB2 PRKCE PRKCZ PRKRIP1 PRMT1 PRMT7 PRP4K PRPF3 PRPF38A PRPF38B PRPF4 PSMA5 PSMB2 PSMC3IP PSMC6 PSMD1 PSME4 PSPC1 PSTPIP1 PTCH1 PTDSS2 PTGER4 PTK2 PTK7 PTPMT1 PTPN7 PTPRB PTPRC PTPRF PTPRG PXK PYROXD2 PZP QSOX1 RAB18 RAB23 RAB25 RAB4A RAB4B RAB5IF RABGEF1 RABGGTB RABL2A RAC1 RAD51C RAF1 RARS2 RASSF2 RBM3 RBM41 RBMX RBPMS2 RBSN RCBTB2 RCHY1 RCOR3 RECQL5 RELCH REST REV1 REV3L REXO4 RFC1 RFFL RGS5 RGS9 RHOT2 RIC3 RILPL2 RIMKLB RING1 RINT1 RIOK3 RIPPLY3 RNASEH1 RNASEK RPL30 RPL37 RPL5 RPL7A RPL7L1 RPS17 RPS18 RPS21 RPS6KC1 RPS8 RPS9 RRAGB RRP36 RSPH3 RSRC2 RSRP1 RSU1 RTL8A RTN4 RUNX1 RWDD3 S100A1 S100A13 S100A4 S100A8 S100PBP SAMD12 SAMD7 SASS6 SCAMP1 SCARF1 SCNM1 SCRN3 SDF2 SEC14L2 SEC16B SEC31A SECISBP2 SELL SENP1 SERPINB1 SERPINB11 SET SETD2 SETD4 SETD9 SETDB2-PHF11 SFPQ SFT2D1 SFXN4 SGSM3 SH3BGRL SH3RF1 SH3YL1 SHE SHOC2 SHQ1 SIK3 SIPA1L1 SKIL SLA SLAMF1 SLC12A8 SLC25A1 SLC25A13 SLC25A16 SLC25A23 SLC25A44 SLC25A45 SLC25A48 SLC25A51 SLC27A3 SLC35B3 SLC35D2 SLC35E3 SLC35G1 SLC37A2 SLC37A4 SLC38A9 SLC3A2 SLC52A2 SLC5A11 SLC6A9 SLC7A7 SLC8B1 SLC9D1 SMDT1 SMIM26 SMYD2 SNAP47 SNAPIN SNF8 SNRNP27 SNRPA1 SNRPD3 SNTB1 SNX1 SNX10 SNX13 SNX14 SNX16 SNX19 SNX24 SNX25 SORBS2 SOX13 SPA17 SPACA9 SPAG16 SPATA6L SPDL1 SPIDR SPOCK2 SPP1 SPRED3 SPTLC3 SREBF2 SREK1 SRSF1 SRSF10 SRSF11 SRSF5 SS18 SS18L1 SSR1 SSUH2 ST3GAL1 ST3GAL5 ST6GALNAC3 ST7 ST7L STARD13 STAT2 STING1 STK31 STK39 STK4 STMN1 STMN3 STOM STT3B STX18 STX7 STX8 STYXL1 SUGP2 SULF1 SUPT3H SUPV3L1 SYAP1 SYF2 SYNE1 SYNJ2BP SZRD1 TACC1 TAF1 TAMALIN TAMM41 TANC1 TAPBPL TARBP1 TARS1 TASP1 TBC1D25 TBC1D8 TCEA1 TCEAL1 TCF12 TCF4 TCIRG1 TERT TFDP1 TFEC TGDS TGFBRAP1 THADA THAP6 TIA1 TIAL1 TIMM23 TIMM23B TIMM9 TM2D1 TM6SF1 TMA7 TMEM126B TMEM134 TMEM139 TMEM183A TMEM218 TMEM237 TMEM238L TMEM254 TMEM50A TMEM8B TMEM9 TMPRSS3 TMTC4 TMUB2 TMX2 TNFAIP8L2-SCNM1 TNFRSF1A TNFRSF25 TNFSF10 TNFSF13 TOM1 TP53I11 TPO TPR TPRA1 TPST1 TRA2A TRAPPC3 TRAPPC9 TREM1 TRIM46 TRIM5 TRIM69 TRIP4 TRIT1 TRMT11 TRMT13 TRMU TRNAU1AP TRRAP TSG101 TSPAN10 TTC17 TTC3 TTF1 TTLL3 TTLL7 TTYH1 TUBA4B TUBGCP5 TUG1 TUNAR TVP23A TVP23C-CDRT4 TXNL1 TYROBP TYW3 TYW5 UBE2K UBE2L3 UBE2V1 UBE3A UBE3D UCHL5 UCKL1 UFC1 UFM1 UIMC1 ULK3 UPF3A UPP1 UROD USP15 USP44 USP47 USP54 USP7 USP9Y UTY VCF2 VEZT VPS13D VPS26C VPS29 VPS52 VPS53 VSTM1 WDPCP WDR13 WDR27 WDR4 WDR48 WDR72 WDR73 WFDC3 WIPI1 XIAP XKR6 XPA XPR1 XRCC4 YIPF1 YPEL5 YTHDF2 ZBED11 ZBED5 ZC3H14 ZCCHC10 ZCCHC7 ZCWPW2 ZDHHC11B ZDHHC14 ZDHHC3 ZFAND3 ZFAND5 ZFP62 ZFR ZHX1 ZMYM1 ZMYM6 ZNF107 ZNF138 ZNF141 ZNF189 ZNF20 ZNF248 ZNF25 ZNF273 ZNF276 ZNF28 ZNF280D ZNF320 ZNF33B ZNF385B ZNF397 ZNF410 ZNF429 ZNF431 ZNF468 ZNF511 ZNF525 ZNF532 ZNF609 ZNF644 ZNF776 ZNF778 ZNF789 ZNF85 ZNF875 ZNG1A ZNG1B ZRANB2 ZRANB3 ZSWIM8 ZUP1 ZZZ3

Column: 13148_2023_1475_MOESM2_ESM.xlsx-normalized_lncRNA_microarray-Unnamed_3
Genes (1152): ABCD4 ABHD11 ABHD16A ABI1 ABO ACAD9 ACP6 ACSF3 ACTL6B ACTR3B ACY1 ACYP1 ADAM10 ADAM15 ADAM33 ADAMTSL5 ADARB1 ADGRD2 ADH1C AFG1L AFG2A AGA AGAP6 AKR7L ALG13 ALG3 AMACR AMT AMZ1 AMZ2 ANAPC16 ANAPC7 ANGEL2 ANKRD10 ANKRD12 ANKRD28 ANKRD30BL ANKS3 ANP32A ANXA1 AOPEP AOX1 AP1AR AP2A2 AP3S2 APBB1 APH1A APLP2 APP APPBP2 APTX ARB2A ARFGAP1 ARFRP1 ARHGAP12 ARHGAP19 ARHGAP22 ARHGAP26 ARHGAP29 ARHGAP32 ARHGEF19 ARIH2 ARL13B ARL16 ARL6 ARL6IP6 ARMC7 ARMC9 ARRDC3 ART5 ATAD2B ATE1 ATF2 ATF7 ATG13 ATG3 ATG5 ATP5ME ATP7A ATP9B ATXN1 ATXN3 AURKAIP1 B3GAT3 B3GNT5 B3GNT8 BABAM2 BAHD1 BAIAP2L1 BARD1 BAZ2B BCAS3 BCKDHB BCL2L12 BCL2L13 BCLAF1 BEND5 BIN3 BIRC2 BLACAT1 BLNK BLOC1S5 BLOC1S6 BMAL1 BORCS8-MEF2B BRAT1 BSPRY BTAF1 BUD23 C11orf52 C12orf43 C12orf56 C12orf57 C1orf167 C1orf52 C2orf42 C5orf22 C6orf141 C6orf52 CA11 CA12 CACHD1 CADM1 CALCRL CALU CAMTA1 CAP1 CAPN15 CAPS2 CARD19 CARS2 CASP2 CASP6 CAT CATSPER2 CAV2 CC2D2A CCDC12 CCDC125 CCDC174 CCDC186 CCDC190 CCDC191 CCDC66 CCDC88B CCL4L1 CCL4L2 CCNB3 CCNDBP1 CCNL2 CCSAP CCT7 CD300LF CD3G CD55 CD72 CD84 CDADC1 CDC25B CDC27 CDH22 CDK10 CDK14 CDK5RAP2 CDK7 CDKL1 CDKN3 CDYL CENPA CEP162 CEP57L1 CEP63 CEP68 CEP83 CERS5 CFAP20 CFAP221 CFAP99 CFLAR CFTR CHAT CHCHD7 CHD1L CHD2 CHLSN CHRNA4 CIAO3 CIBAR1 CIRBP CKMT1B CKS1B CLEC9A CLIC5 CLN3 CMC1 CMC2 CNIH3 CNIH4 CNOT9 CNPY3 COA1 COL14A1 COL20A1 COL21A1 COL6A1 COL8A1 COLEC11 COMMD10 COX11 COX20 CPED1 CPT1C CRCP CRELD2 CRIP2 CSE1L CSGALNACT1 CSNK1D CTBS CTNND1 CTSL CXCL2 CXCL3 CXXC4 CYP2D6 CYP2U1 CYP4A11 CYYR1 CZIB DBF4B DBI DCAF16 DCAF4 DCAF6 DCLK1 DCLRE1B DCP1B DCTN2 DCTN3 DDR1 DDRGK1 DDX19A DDX31 DDX3Y DDX55 DENND10 DENND2B DENND3 DENND4C DENND5A DERL2 DESI2 DGUOK DHFR DHX15 DHX29 DHX8 DHX9 DIP2A DKC1 DLEC1 DLGAP2 DLST DMKN DNAAF11 DNAH9 DNAJC10 DNAJC13 DNAJC21 DNAJC25 DNAJC8 DNM3 DNPEP DPH1 DPH3 DPH7 DPM1 DPP4 DPP8 DPY30 DR1 DRAM2 DTNA DXO DYNC1LI2 DYNLRB1 E2F6 EBF4 EBPL EDA EDEM2 EDN2 EDNRA EFL1 EFR3A EGFL7 EGFL8 EGLN1 EIF1 EIF6 ELMOD3 ELOVL1 ELP2 ELP5 EMC2 EML2 ENC1 ENDOV ENOSF1 ENTREP1 EPB41L2 EPB41L5 ERCC6L2 ERI3 ERLIN1 ESYT3 ETFDH EVA1C EXOC2 EXOG EXOSC1 EXOSC9 FAAH2 FAAP100 FAAP20 FAM120AOS FAM133B FAM153A FAM167A FAM185A FAM20A FAM219B FAM228B FAM24B FASTKD1 FASTKD3 FAXC FBXL4 FBXO17 FBXW4 FCAMR FCRL1 FCRLB FERRY3 FGFR1 FGFR2 FHIP2B FHL3 FILIP1 FMN1 FMR1 FNDC5 FNTA FPGS FRA10AC1 FRYL FSCN3 FYRD1 GAA GAB1 GADD45A GALK2 GALNT18 GAPDH GAPVD1 GATC GBA2 GBX2 GCH1 GCNT2 GCOM1 GDA GFM2 GFOD1 GGT1 GHRL GKAP1 GLIPR2 GLP1R GLYCTK GLYR1 GMEB1 GNAS GOLGA4 GOLGA8A GOLGA8B GON4L GORAB GPALPP1 GPR108 GPR17 GPX2 GPX8 GRAMD2B GREP1 GRHPR GRID1 GRIN2C GSAP GSTM3 GUK1 GUSB GXYLT2 GYS1 HCRTR1 HDAC3 HDGF HDIP1 HEATR3 HECTD3 HELQ HELZ2 HEMK2 HERC2 HERPUD1 HIKESHI HIP1 HLCS HM13 HMGB1 HMGCL HNRNPA2B1 HNRNPA3 HNRNPR HNRNPU HOXA9 HPS4 HSH2D HTRA2 HYPK ICA1 ICE2 ID3 IDE IDH3B IDI1 IFITM3 IFRD1 IFT25 IFT43 IFT81 IFT88 IGF2BP2 IGFL4 IKBKB IL11RA IL12RB2 IL15RA ING5 INIP INTS10 IQCB1 IQCK ITFG2 ITGA2 ITGAE ITGB1BP1 ITSN1 IVD IWS1 JAKMIP3 JAM2 JMJD1C JMJD8 KANSL3 KCNA3 KCNG2 KCTD10 KCTD3 KDM2A KDM5C KHDC1 KHDC4 KHDRBS1 KIAA0753 KIAA1191 KITLG KLF10 KLF6 KLHDC9 KLHL18 KLHL2 KLHL20 KLHL24 KRTCAP2 KTN1 KYAT3 LAMA3 LAMTOR4 LARP1B LCN15 LDLRAD2 LEPR LEPROT LETMD1 LIFR LIG1 LILRA6 LILRB1 LILRB2 LILRB3 LMBR1 LMF1 LMO3 LRBA LRRC28 LSM1 LTA4H LYPLA1 LYPLAL1 LYRM1 LYRM2 LYST MACF1 MACROH2A1 MAEA MAGOH MAMDC2 MAPK8 MBNL1 MBOAT2 MCM3AP MCRIP2 MDH1B ME3 MEAF6 MECOM MECP2 MECR MEIG1 METTL16 METTL25 METTL26 MFAP3L MFSD11 MFSD2A MFSD8 MGLL MGME1 MGST1 MGST2 MICAL2 MICOS10 MIGA2 MIMS1 MISP MKKS MKLN1 MKNK1 MLF1 MLLT10 MLPH MLST8 MN1 MNMIP1 MOBP MOK MON2 MORF4L2 MOSPD1 MPC1 MPP7 MRPL11 MRPL18 MRPL43 MRPS11 MRPS25 MRPS5 MSN MST1 MSTO1 MTCH1 MTERF4 MTF2 MTHFD1L MTHFD2 MTHFD2L MTRR MUC1 MUC4 MUS81 MUTYH MYNN MYO9A MYSM1 N4BP2L1 N4BP2L2 NAA16 NAIF1 NALCN NAPA NAT1 NAT9 NAV1 NAXD NBAS NBEAL1 NBPF1 NBPF10 NBPF3 NBPF9 NCAPG2 NCOA7 NDUFA10 NDUFA11 NDUFA5 NDUFAF5 NDUFAF6 NDUFAF7 NDUFAF8 NDUFV1 NEDD4L NEMF NEMP2 NFASC NFATC3 NFU1 NGRN NHSL2 NIBAN2 NINJ1 NIPAL2 NIPAL3 NIPSNAP3B NIT1 NLRP1 NLRP2 NME1-NME2 NMRAL1 NOB1 NOP56 NPL NPLOC4 NR2C1 NSA2 NSMCE2 NSMCE4A NSUN4 NTM NTMT1 NTPCR NUBP1 NUDCD2 NUDT16 NUP188 NUP88 NXPE3 OGA OGG1 OPRM1 ORC2 OTUB1 PAF1 PAFAH1B1 PAIP2 PAK3 PARG PARP14 PARP6 PARP8 PAXBP1 PCCA PCGF5 PCID2 PCNP PDE3B PDE4DIP PDE9A PDLIM3 PDZD2 PER2 PFKFB3 PFKM PGAP2 PGK1 PHF20 PHIP PHKB PHPT1 PHTF1 PHTF2 PI4K2B PIAS2 PIBF1 PIGG PIK3R3 PIK3R5 PIN1 PIN4 PITRM1 PKN2 PLA2G2A PLAAT3 PLCB4 PLCXD1 PLEKHA7 PLEKHM1 PLIN2 PLPP3 PLPP5 PLXNA2 PMS2 PNISR PNO1 POC1B POLD1 POLK POLR2A POLR3F POMT1 POT1 POU6F1 PPARA PPARGC1A PPCS PPM1K PPP1R2 PPP2R2B PPP2R2D PPP2R5C PPP2R5E PPP6R3 PQBP1 PRAMEF1 PRCD PRDX3 PREB PRELID3B PRIMPOL PRKAB2 PRKCE PRKCZ PRKRIP1 PRMT1 PRMT7 PRP4K PRPF3 PRPF38A PRPF38B PRPF4 PSMA5 PSMB2 PSMC3IP PSMC6 PSMD1 PSME4 PSPC1 PSTPIP1 PTCH1 PTDSS2 PTGER4 PTK2 PTK7 PTPMT1 PTPN7 PTPRB PTPRC PTPRF PTPRG PXK PYROXD2 PZP RAB18 RAB23 RAB25 RAB4A RAB4B RAB5IF RABGEF1 RABGGTB RABL2A RAC1 RAD51C RAF1 RALGAPA1 RARS2 RASSF2 RBM3 RBM41 RBMX RBPMS2 RBSN RCBTB2 RCHY1 RCOR3 RECQL5 RELCH REST REV1 REV3L REXO4 RFC1 RFFL RGS9 RHOT2 RIC3 RILPL2 RIMKLB RING1 RINT1 RIOK3 RIPPLY3 RNASEH1 RNASEK RNF103-CHMP3 RPL30 RPL37 RPL5 RPL7A RPL7L1 RPS17 RPS18 RPS21 RPS6KC1 RPS8 RPS9 RRAGB RRP36 RSPH3 RSRC2 RSRP1 RSU1 RTEL1 RTL8A RTN4 RUNX1 S100A1 S100A13 S100A4 S100A8 S100PBP SAMD12 SAMD7 SASS6 SCAMP1 SCARF1 SCGB2B2 SCNM1 SCRN3 SDCBP2 SDF2 SEC14L1 SEC14L2 SEC16B SEC31A SECISBP2 SELL SENP1 SERPINB1 SERPINB11 SET SETD2 SETD4 SETD9 SETDB2 SFPQ SFT2D1 SFXN4 SH3BGRL SH3RF1 SH3YL1 SHE SHOC2 SHQ1 SIK3 SIPA1L1 SKIL SLA SLAMF1 SLC12A8 SLC25A1 SLC25A13 SLC25A16 SLC25A23 SLC25A44 SLC25A45 SLC25A48 SLC27A3 SLC35B3 SLC35E2B SLC35E3 SLC35G1 SLC37A2 SLC37A4 SLC38A9 SLC3A2 SLC52A2 SLC5A11 SLC6A9 SLC7A7 SLC8B1 SLC9D1 SMDT1 SMIM26 SMN1 SMYD2 SNAP47 SNAPIN SNF8 SNRNP27 SNRPA1 SNRPD3 SNTB1 SNX1 SNX10 SNX13 SNX14 SNX16 SNX19 SNX24 SNX25 SORBS2 SOX13 SPA17 SPACA9 SPAG16 SPATA6L SPDL1 SPIDR SPOCK2 SPP1 SPRED3 SPTLC3 SREBF2 SREK1 SRSF1 SRSF10 SRSF11 SRSF5 SS18 SS18L1 SSR1 SSUH2 ST20-MTHFS ST3GAL1 ST3GAL5 ST6GALNAC3 ST7 ST7L STARD13 STAT2 STING1 STK31 STK39 STK4 STMN1 STMN3 STOM STT3B STX18 STX7 STX8 STYXL1 SUGP2 SULF1 SULT1A4 SUPT3H SUPV3L1 SYAP1 SYF2 SYNE1 SYNJ2BP SZRD1 TACC1 TAF1 TAMALIN TAMM41 TANC1 TAPBPL TARBP1 TARS1 TASP1 TBC1D25 TBC1D8 TCEA1 TCEAL1 TCF12 TCF4 TCIRG1 TERT TFDP1 TFEC TGDS TGFBRAP1 THADA THAP6 TIA1 TIAL1 TIMM23 TIMM23B TIMM9 TLCD4-RWDD3 TM2D1 TM6SF1 TMA7 TMEM126B TMEM134 TMEM139 TMEM183A TMEM218 TMEM237 TMEM238L TMEM254 TMEM50A TMEM8B TMEM9 TMPRSS3 TMTC4 TMUB2 TMX2 TNFRSF1A TNFRSF25 TNFSF10 TNFSF12-TNFSF13 TOM1 TP53I11 TPO TPR TPRA1 TPST1 TRA2A TRAPPC3 TRAPPC9 TREM1 TRIM46 TRIM5 TRIM69 TRIP4 TRIT1 TRMT11 TRMT13 TRMU TRNAU1AP TRRAP TSG101 TSPAN10 TTC17 TTC3 TTF1 TTLL3 TTLL7 TTYH1 TUBA4B TUBGCP5 TUG1 TUNAR TVP23A TVP23C TXNL1 TYROBP TYW3 TYW5 UBE2K UBE2L3 UBE2V1 UBE3A UBE3D UCHL5 UCKL1 UFC1 UFM1 UIMC1 ULK3 UPF3A UPP1 UROD USP15 USP44 USP47 USP54 USP7 UTY VCF2 VEZT VPS13D VPS26C VPS29 VPS52 VPS53 VSTM1 WDPCP WDR13 WDR27 WDR4 WDR48 WDR72 WDR73 WFDC3 WIPI1 XIAP XKR6 XPA XPR1 XRCC4 YIPF1 YPEL5 YTHDF2 ZBED11 ZBED5 ZC3H14 ZCCHC10 ZCCHC7 ZDHHC11B ZDHHC14 ZDHHC3 ZFAND3 ZFAND5 ZFP62 ZFR ZHX1 ZHX1-C8orf76 ZMYM1 ZMYM6 ZNF107 ZNF138 ZNF141 ZNF189 ZNF20 ZNF248 ZNF25 ZNF273 ZNF276 ZNF28 ZNF280D ZNF320 ZNF33B ZNF385B ZNF397 ZNF410 ZNF429 ZNF431 ZNF468 ZNF511-PRAP1 ZNF525 ZNF532 ZNF578 ZNF609 ZNF644 ZNF776 ZNF778 ZNF783 ZNF789 ZNF85 ZNF875 ZNG1A ZNG1B ZNRF3 ZRANB2 ZRANB3 ZSWIM8 ZUP1 ZZZ3

Column: 13148_2023_1475_MOESM2_ESM.xlsx-Table_S4-Table_S4_the_co-expression_of_215_m6A-modified_lncRNAs_and_m6A_regulators
Genes (28): ABCF1 CBLL1 EIF3A ELAVL1 FMR1 FTO G3BP1 G3BP2 HNRNPA2B1 HNRNPC IGF2BP1 IGF2BP2 IGF2BP3 LRPPRC METTL14 METTL16 METTL3 RBM15 RBM15B RBMX VIRMA WTAP YTHDC1 YTHDC2 YTHDF2 YTHDF3 ZC3H13 ZNF217
